Gene lists read by software from the paper's tables and supplementary files (Rummagene). Names were converted to human gene symbols, whatever the organism studied; row order is not kept.

Genes (465): H2AC14, KYNU, RAC2, PPP2R3B, COL3A1, PPP2R5B, PLD1, PKP2, MYO10, PSG7, NBPF8, MEOX1, KRTAP2-1, TWIST2, WLS, EGFR, CLUL1, HS3ST3A1, EPB41L3, FRMD8, ICAM3, BAG3, HPCAL1, COL5A1, SLC75A1, PLEK, LCE3E, UBE2J2, TGM2, SHISA9, ARHGAP25, LCE1C, CLDN16, ZNF732, CEBPB, GPRC5A, PSG1, HLA-DQB1, SCRT1, SACK1H, COLEC12, HOXA10, CNIH2, PARVA, PDZRN3, PLCB4, SLFN12, NKD2, HLA-DMB, KRTAP4-6, LGALSL, GTPBP6, GALNT15, ABLIM3, COL6A3, LTO1, INHBA, FZD2, SNAI2, SEMA5A, LY6H, CLMP, GPR78, ONECUT2, HNF1B, PHLDA3, CD93, GAB3, CDH10, ZNF454, SLC35F3, GAREM2, RBBP8NL, TM4SF19, NT5E, LGALS1, PODN, IL2RA, DCN, SNRPN, PBX1, MAL, GPRC5C, COL5A2, HLA-DRA, LMOD1, FAT4, TNC, KRT16, KRT14, GTSF1L, RHOBTB2, FGF5, H3C13, SCRG1, SUSD3, CAPN15, GPR141, TGFB2, HLX, HPGD, ABCA2, RUNX1T1, CARD10, PXDN, MUC20, LCP1, ACY3, CSGALNACT2, BNC2, PRR16, CNTNAP3B, LFNG, RPL8, TFAP2A, ELF3, HOXA1, CDH2, PSG2, KRTAP4-9, GLIS1, CAV1, TIMP3, RAI14, ZBTB16, CPA4, PRSS3, ANTXR1, DHRSX, NALCN, GPER1, MKLN1, ATP6V0C, HMGA2, C11orf96, SEMA3A, ADGRL2, CDC42EP1, SPRR3, CHST3, HLA-DRB1, ZSCAN10, HLA-DPB1, PCDH18, GIMAP5, SLC9A3, CD52, EPHB4, TMC8, XG, AMOTL2, LAT2, CXCR4, RIN1, ZNF217, CTSZ, IQGAP2, CMKLR1, ARHGAP30, ELMO1, LY6K, VEGFC, ITGBL1, HLA-DQA1, MFNG, CACNA1C, KRTAP2-3, TBX5, EBF1, PLEC, PRELP, ARHGEF4, SYNGR3, SDC4, CSRP1, IL27, NAV3, TUBB6, TMEM184A, GATA6, RNF224, HNF4A, PDGFRA, ATP10A, FJX1, GABRE, ENTPD8, TRIM7, CD8A, KCNA3, HIGD2A, DDX60L, B3GALT4, MTCL1, ADGRE5, COL6A2, GPR146, IGF2BP3, TNS3, FGFR3, RBM47, TRIML2, GIMAP7, NAT16, PER1, LLGL2, C7, SERPINE1, CACNG8, OSMR, RGS4, TBX4, TTLL10, HOXB2, KRT7, OR1F1, INSYN2B, HAND2, RGPD2, TTN, LRTM1, TRIP6, PSG6, TBX2, LAT, NRCAM, NR5A2, C10orf105, HOXA6, CCBE1, TNS1, ZNF521, NCF4, MICAL2, IGF2BP1, C1orf116, KREMEN2, FNDC11, MEIS1, IL7R, LCE1B, C6, HIF3A, IL11, CBFA2T3, NID2, PALLD, MTMR11, CYFIP1, SCG2, FOXA2, HTRA3, SH3BP2, CALCOCO2, SH3TC1, HTR1B, FMNL1, NUAK1, SERPINB13, FLRT2, HOXA4, TIMP2, KRTAP2-4, PTGIS, GRIN2B, PRSS1, HOXA5, LIFR, BICC1, PRKCG, LCE3D, FLI1, PSG5, KRTAP4-7, ARHGAP29, DAB2IP, UNCX, KRT15, COLEC11, CDH13, TMC6, RUNX2, LGALS3BP, NOG, RPTOR, VGLL3, LCP2, ADAMTSL1, NDST1, CPTP, SALL4, MFAP2, COL1A2, SLC51A, HOXA7, DKK1, TCIM, LCE1E, RND3, TCF7L1, IL1B, SEMA4B, GAS6, RCSD1, TENM3, TBX3, HOXA3, SUN1, FAM20C, FBN1, SPARC, ZNF727, PSORS1C1, AFAP1, CLDN11, PRRX1, CYRIB, KIF5B, EBF3, GIMAP1, KRT80, GIMAP2, GAL3ST3, KIRREL3, PKNOX2, ITGB2, BCL2A1, EYA4, TNFSF18, SPRR1B, HLA-DOB, SH3RF3, PRELID3A, TACC1, COL26A1, GJC1, IL17B, VIM, GIMAP4, GREM2, PVRIG, C8orf48, ANKRD62, EPO, TSPAN18, DIO3, HOXB7, KPLCE, NUPR1, GIPC1, NIBAN2, KRTAP1-5, MYOCD, PAMR1, CASS4, NR2F1, SLC25A6, HOXB4, PIP5K1B, PLAT, CD19, EDN3, FCRLA, SPRR2D, MTA1, FOXC2, SOFU1, EZR, LTA4H, ASAP1, PIK3CG, HOXB3, PAPPA, DMPK, ADARB2, NR2F2, CREB3L1, LAMA4, LUM, CSF2RB, CDHR5, CCN1, PEDS1, CALD1, COL4A1, CCDC92B, ADAMTS2, IGFL3, ARL16, TBXT, SGCD, TNS4, KRT17, SPARCL1, GIMAP6, LDB2, ID1, ASB5, ASMTL, IL6, NGF, RBFOX2, GIMAP8, KCNQ2, PKMYT1, LAMB1, RGMB, PRKAG2, PPP1R16B, CFAP99, GNG11, TEAD1, EHD2, CXCL9, CYTH4, DENND2A, MYPN, ZEB2, GLIS3, CHMP3, SPTBN1, GCNT2, CACNG7, BMPER, SGIP1, HLA-DMA, PAK4, HLA-DOA, CPED1, CLPTM1L, PTPRH, TOX2, P2RY8, NES, CDH11, HOXB5, PSG4, FAM193A, P3H2, ADAM12, FOXL1, CD8B, ZNF704, CYP24A1, DDAH1, ZNF423, MICALL1, H4C9, CXXC5, SOX9, TFAP2C, RYR2, BIRC7, COL6A1, MLPH, SNAI3, SEMA4D, THBS2, COL8A1, IRF4, CRLF2, HLA-DRB5, DSC2, FOXF1, FUT7
Column: can-23-1129_supplementary_table_s7_suppst7.xlsx-GSEA-C6-Oncogenic-Unnamed_1
Caption: Gene set enrichment analysis on C6 oncogenic dataset from MsigDB  Click here for additional data file

Genes (465): BNC2, FLI1, LAMB1, RGPD2, VGLL3, IL6, XG, SLFN12, CNTNAP3B, H4C9, CALD1, HOXB3, SLC35F3, CYP24A1, HOXB2, HOXB4, PTGIS, TNS3, CLDN16, PCDH18, LLGL2, TRIML2, IL11, PRSS1, TUBB6, LCE1B, TMEM184A, COL6A3, ABLIM3, MYO10, RYR2, FGF5, GIPC1, RBM47, NGF, GIMAP5, ZNF454, SHISA9, CNIH2, UNCX, KRT7, NDST1, COLEC11, NOG, SNRPN, KRTAP4-9, KRT16, INSYN2B, PXDN, LAMA4, SEMA4D, RBBP8NL, C8orf48, CEBPB, MKLN1, ASAP1, HLA-DQA1, HS3ST3A1, BAG3, HIF3A, RAI14, HIGD2A, LAT, TNFSF18, SUSD3, PSG7, TBX4, RCSD1, HAND2, GJC1, MAL, TENM3, RHOBTB2, ZNF704, GAS6, PIK3CG, PEDS1, PSG1, EBF3, CD8A, HOXA7, MUC20, TFAP2C, ASB5, NR2F1, KRT17, LY6K, ARHGEF4, KRTAP2-3, PLCB4, HOXA5, EYA4, SPARCL1, SGCD, HNF1B, TRIP6, SEMA5A, LCE1C, CDH2, COL3A1, NALCN, IGF2BP3, CD19, C10orf105, PKMYT1, GAREM2, SCRT1, IL2RA, FAM193A, IL7R, CHMP3, FAT4, ANTXR1, FCRLA, PAMR1, KIRREL3, MFNG, CLUL1, ATP10A, COL4A1, MTCL1, FGFR3, DDAH1, ADGRE5, ADAMTSL1, CLDN11, SLC9A3, PLEC, HMGA2, ENTPD8, COL6A2, BIRC7, ELF3, PER1, THBS2, GIMAP2, PRR16, HLA-DRB1, EHD2, TIMP3, CACNG7, LDB2, GABRE, RUNX1T1, PRSS3, TM4SF19, HLA-DOA, GRIN2B, ZNF732, BICC1, GPR141, TFAP2A, TMC6, GREM2, LTO1, GTPBP6, PRELID3A, P2RY8, PRELP, LFNG, CFAP99, TGM2, NIBAN2, IRF4, LAT2, TNS1, PLEK, HLA-DRA, DCN, ITGB2, CDH11, SH3TC1, TNS4, HLA-DPB1, FOXC2, PRKAG2, PLD1, ASMTL, SALL4, HLA-DQB1, PKNOX2, CAV1, TWIST2, TTN, CSGALNACT2, HLA-DMA, KRT80, LRTM1, ELMO1, PALLD, ANKRD62, MTA1, COL6A1, MEOX1, MTMR11, GATA6, H2AC14, C11orf96, ZEB2, HPGD, OR1F1, PDGFRA, PPP2R3B, GNG11, PSG2, ADAMTS2, FZD2, EDN3, PSG6, ONECUT2, ID1, HNF4A, GCNT2, DKK1, DMPK, HLX, SACK1H, ACY3, HLA-DRB5, SLC75A1, SOX9, KRT14, IL27, SOFU1, HOXA10, TTLL10, GIMAP7, KPLCE, NBPF8, LY6H, CLPTM1L, CPED1, GAB3, CACNG8, LGALS1, SEMA3A, WLS, TEAD1, FBN1, CAPN15, VIM, HOXA6, TCF7L1, SPRR2D, GPER1, ZNF521, ZBTB16, ATP6V0C, CD93, PPP1R16B, UBE2J2, CD52, KRT15, H3C13, CLMP, PPP2R5B, FOXA2, COL26A1, PVRIG, DSC2, COL5A2, CCBE1, C1orf116, RNF224, HOXA3, MYOCD, MYPN, KCNA3, CYTH4, COL1A2, DAB2IP, EPB41L3, CARD10, LUM, KRTAP4-6, SNAI2, HTR1B, TBXT, NUAK1, KRTAP2-1, SYNGR3, FUT7, SDC4, IQGAP2, NID2, CD8B, TCIM, PIP5K1B, CBFA2T3, GTSF1L, GPR78, CXXC5, CPTP, GIMAP4, DDX60L, KIF5B, ARHGAP30, SGIP1, TRIM7, EZR, PARVA, COL8A1, NES, CRLF2, LCE1E, ITGBL1, TBX3, ZSCAN10, FOXF1, PSG5, LCP2, NAV3, ZNF217, CSF2RB, RGS4, CYFIP1, ADARB2, LCE3D, HLA-DMB, CALCOCO2, PSG4, ADAM12, ARHGAP25, SUN1, IL17B, NRCAM, CDH13, C2, KRTAP2-4, FOXL1, C7, GIMAP1, SH3RF3, RIN1, TIMP2, SPRR1B, LCP1, PAPPA, SPTBN1, B3GALT4, NAT16, CXCL9, RND3, HOXA1, TACC1, LMOD1, SERPINB13, FMNL1, HOXA4, SEMA4B, SNAI3, KREMEN2, FNDC11, TGFB2, COLEC12, COL5A1, KCNQ2, ARL16, EPHB4, FAM20C, KRTAP1-5, LGALSL, LCE3E, GIMAP8, GIMAP6, PRRX1, SERPINE1, PBX1, MICALL1, FJX1, CPA4, SPRR3, ARHGAP29, RPL8, LTA4H, TMC8, PTPRH, GPRC5A, SCG2, DENND2A, NR2F2, NKD2, GALNT15, MLPH, NUPR1, IGFL3, MICAL2, BMPER, CSRP1, HLA-DOB, HTRA3, RBFOX2, LIFR, RAC2, PODN, CDH10, OSMR, PKP2, CXCR4, PDZRN3, EBF1, CMKLR1, EPO, CACNA1C, CCN1, GPRC5C, SPARC, RPTOR, AFAP1, GPR146, LGALS3BP, MFAP2, P3H2, CCDC92B, CTSZ, SH3BP2, PSORS1C1, KRTAP4-7, AMOTL2, GLIS1, DHRSX, TOX2, CASS4, ADGRL2, TBX2, NT5E, TNC, TBX5, ZNF727, PLAT, HOXB7, FLRT2, CREB3L1, PRKCG, ABCA2, INHBA, CDC42EP1, BCL2A1, EGFR, HOXB5, DIO3, KYNU, ICAM3, RGMB, GLIS3, HPCAL1, CYRIB, VEGFC, FRMD8, NCF4, PAK4, RUNX2, ZNF423, NR5A2, MEIS1, CHST3, TSPAN18, PHLDA3, SCRG1, SLC51A, IGF2BP1, IL1B, SLC25A6, CDHR5, GAL3ST3
Column: can-23-1129_supplementary_table_s7_suppst7.xlsx-GSEA-C2_CuratedGenes-Unnamed_1
Caption: Gene set enrichment analysis on C6 oncogenic dataset from MsigDB  Click here for additional data file

Genes (17): PSG2, TUBB6, PSG7, SEMA5A, ADARB2, HLX, RYR2, LCE3D, CDH10, LCE1B, LCE1C, NBPF8, GCNT2, H4C9, GREM2, ZNF521, COLEC11
Column: can-23-1129_supplementary_table_s3_suppst3.xlsx-Upper_Left_Quadrant-Supplementary_table_S3
Caption: Number of enhancers associated with genes and the number of mutations in the lower right quadrant of figure 4c Overlap with Msigdb C2 dataset  Click here for additional data file

Genes (493): KCNH2, KRT18, ABLIM3, PRKCH, WDR86, LAMB1, DPEP2, BDKRB1, MLLT6, PPP1R16B, STOX2, INSYN2B, EVI2B, CAPN2, BCL2A1, DHDH, CYRIB, NTMT1, HLA-DOA, SPN, SASH1, SH3TC2, PAPPA, IGF2BP1, FLI1, CCN1, TMEM184A, SYTL3, SH2D3C, INPP5D, CHMP7, RIN1, EBF3, ESRP2, SH2D4B, CD300LF, GAS6, CD74, PODXL, DLX3, HLA-DMB, TNFRSF10A, OSMR, SEMA4A, CCDC92B, IL27, CD52, FAM20C, TRPM2, SYTL1, HPCAL1, DCN, CXCR5, NR2F1, PLD1, HLA-DMA, LAT2, CCDC9B, ARHGAP30, GPR55, CTSF, GRIP2, SALL4, GIMAP1, CALCOCO2, SIPA1, ENTPD2, GPR18, CSF2RB, ARL16, MUC21, ABCA2, NFIX, WWC1, FAM193A, IL19, ARHGEF18, RNF208, AKNA, ARHGAP25, KRT14, CARD10, PHPT1, MET, ARL11, FGF5, AFAP1, ELF3, ITGB4, KRT16, MTUS1, TRIM14, CPA4, PLEKHG4, CD300E, MFNG, ATP6V0C, DEAF1, AGR3, CACNA1C, HLA-DOB, LIN28A, ST6GALNAC6, C10orf105, DUSP1, HOXB3, TPM1, MICAL2, KYNU, SUSD3, CXCR4, PLA2G3, IRF1, CD300A, CIITA, PSORS1C1, RBPMS, CTSW, TNNI2, KCNA3, NKX2-5, ITGB2, RBM47, LIFR, KRT34, PRELID3A, TNRC18, CD79A, CSF1R, TNFSF10, GPR176, CCN5, LAX1, AGR2, SPINT1, EPHB4, MEX3D, ITGA11, CLUH, IL22RA1, GIMAP2, DSC2, NDUFV1, NT5E, SH3PXD2B, STING1, MKLN1, CXCL8, DENND2D, FOXD1, IL1B, COL1A1, CDKN2A, NSUN7, CALD1, EDN1, PARVA, KIRREL3, HNF1B, PDGFRA, FMNL1, MYPN, CCDC63, ARHGEF28, WNT7B, EZR, TSPAN18, BLK, GIMAP8, NXPH3, AFAP1L1, ARHGAP28, LLGL2, LNX1, MYOZ2, FUT7, CAV2, VSIR, GIMAP7, CD19, SLC51B, SLC29A2, TGIF1, GLIS3, ABI3, KRTAP2-1, EPO, SFN, TNNT2, MEOX1, GPRC5C, EPAS1, PLEC, TMEM92, GPR3, PCDHGC3, SGCA, ATP10A, RAI14, DHX58, VARS2, PLEK, DDR2, LTBP2, SH2D3A, CCDC12, HOXB2, KRT7, NMUR1, FGR, WNT7A, KLF5, KRT15, TNS3, LMOD1, CD44, EGFL7, GIMAP4, ID1, DAB2IP, TGM2, KCNK5, CDR2L, GALNT15, NIBAN2, KRT23, FRMD8, SOX13, IL2RA, KRTAP2-3, PLEKHA2, MICALL1, PRKCG, ICAM2, MGLL, HOXB4, KRTAP2-4, HIC1, TBC1D10C, ENG, HOXB7, PLD6, LGALS1, PRKAG2, GPR183, EPN3, MYOCD, TACC1, PDZRN3, PER1, THEMIS2, KANK2, SCARA3, NR2F2, IQGAP2, SPRED3, GAB3, WFIKKN2, CD300LB, RASGRP2, NCF4, CUEDC1, A4GALT, DENND3, FOSL1, GIMAP6, SLAMF6, KRTAP4-9, ASAP1, B3GNT7, TNS1, FAM167A, CDHR4, ZCCHC24, SH3RF3, ADAM12, THEM6, TNFRSF18, NRARP, SPARCL1, LCK, PNMA8B, CCR2, VIM, SLAMF1, HLA-DRA, GPR132, KRT80, GPR141, NRP2, ADGRG5, KDF1, CHRNA9, C11orf96, PLEKHG6, IL1R1, ZIC5, ZSCAN10, DRC7, TNFSF8, ITGA6, CDC42EP2, CNKSR1, ANTXR1, C11orf68, TM4SF1, ACAP1, IL10RB, GATA6, FCRLA, SCRT1, CDH2, RND3, NAV1, C1orf116, CD48, CD84, RGMB, ENAH, BBC3, RAC2, CXXC5, ROR2, MST1R, PLCG2, PDLIM4, ACSS1, S1PR4, EVPL, LCP1, KLHL40, GPRC5A, ACTL6B, FBXL8, PTGIS, GAL3ST3, PLCD4, TNS2, SQOR, COL12A1, TGFBI, TNC, CD69, TRIP6, LFNG, CDH1, NR1D1, FOXA2, CDC42EP1, NKD2, CDKN2B, TNFRSF1B, EBF1, HLA-DPB1, SEMA7A, KRT17, IL17B, SACK1H, PCDH1, SH3BP2, TFAP2C, IRAG1, SLAMF7, MTCL1, NLRC3, FJX1, LARP6, EVI2A, RPL26L1, SMTNL2, RIPOR2, POU2F2, PARD6B, EHD2, ICAM3, LSP1, TFAP2A, LCP2, SLC16A5, FAM174B, AMOTL2, FGD2, TMPRSS2, DENND2A, NEURL1B, RGS14, EHD1, MT2A, CSRP1, MIDEAS, NRROS, MYOF, UBE2J2, DDAH1, ZNF503, COL15A1, TIMP3, IL6, CHST3, CLBA1, IER5L, FGFR3, ACY3, NEDD9, ABR, FAM78A, TCF7L1, CCR1, NDST1, HLA-DRB1, KRTAP1-5, LAMP1, MYO15B, POLR2M, PLEKHG3, APOBEC3C, BST2, BTG2, ITGA3, C1orf210, KIF21B, WLS, LZTS2, PVRIG, TEAD1, NR3C1, CCDC88C, SEMA3A, GCNT3, ADAMTSL1, HTRA3, TMEM71, IKZF3, TMBIM1, SDC4, EIF2AK4, GREM1, LRRC59, JAML, CEACAM21, CYTH4, GJC1, PCDH18, CD300C, FCMR, RHOBTB2, MRPL23, ABCC3, GCAT, TSGA10IP, FBN1, DLAT, LY9, CABLES1, CYRIA, TNFRSF12A, EMP1, HOXB5, SNX8, TGFBR2, KRTAP4-6, PMVK, IL10RA, ZNF217, TOR4A, MEST, CYP2W1, CNIH2, TNS4, ANKRD44, ANKRD40CL, CCR5, SLC34A3, PKDCC, RBFOX2, IGFL3, NRP1, GCOM1, ACTN1, PAMR1, TAGAP, CBFA2T3, ASPN, PXDC1, ADGRE5, VILL, APOBR, CD79B, CCR7, HLA-DRB5, CREB3L1, IRGM, LCN10
Column: can-23-1129_supplementary_table_s3_suppst3.xlsx-Lower_Right_Quadrant-Supplementary_table_S3
Caption: Number of enhancers associated with genes and the number of mutations in the lower right quadrant of figure 4c Overlap with Msigdb C2 dataset  Click here for additional data file

Genes (1314): PKD2, PLSCR4, RNF224, LMOD1, HOXA10, TEAD1, KRT85, MYL9, AGR2, ELOVL6, STEAP4, ANGPTL6, PPP1R16B, CYTH4, CYTIP, IL4R, TSPAN18, B3GNT7, FKBP1A, ADAMTSL1, SYT3, ZNF454, TRIM27, ELF3, TNRC18, ZNF282, TRIM29, FAM167A, PLCB4, PGBD1, TPD52, LIF, RIN2, RP9, EHBP1L1, HTR1B, MECOM, ENAH, HIC1, CIC, ORM1, VAX2, CTNNA2, NREP, ABLIM3, SRGAP1, PHYHIPL, APBB1IP, EGFL7, CASS4, DMPK, NDST1, LLGL2, PXDC1, LDB2, AKNA, AMT, SALL4, CD14, CDH13, TXNL1, OTUD7B, MSN, ZIC5, HOXB4, PLEKHA2, LMX1A, NCF4, KREMEN2, MPEG1, SNAP25, WWC1, SSH1, RBMS2, INHBA, CPED1, KCNQ2, NRN1, BBC3, RAP1GAP2, PTGIS, CSF2RB, BNC1, PKP1, EPB41L1, TBX2, MARCO, HOXA11, GNG11, GIMAP8, SH3TC1, ZBED2, FIBIN, GPR176, HECW1, TCF7, PRSS3, PLEK, PRELP, IRX1, SRRM4, KIAA1755, CADPS, FMOD, GLI3, HNF1B, RABGEF1, LAMA5, NIPA1, SIPA1, CDH10, FAM20C, ANKRD1, ADRB2, PLCXD3, PTPRF, CD96, TMSB10, DLAT, UNC5C, NTMT1, USP13, ARHGEF6, KIRREL3, TARS3, ZSCAN12, GBX1, UBXN10, FLI1, ANTXR1, IQGAP2, EVI2B, APOBEC3C, CALCOCO2, CSF1R, SPACDR, MACROH2A1, SOX9, CRTC3, RAPGEF2, FGF5, ZNF496, IL6, SH3BP5, HOXB3, ZCCHC24, RBM38, GRN, EBF1, TNFSF14, CDX2, EBF2, OSMR, SRCIN1, ENTPD7, DNAJC22, ZNF93, NYAP1, PPP2R5B, PSMG3, RNF126, PSMB10, COL6A3, TXNRD1, CLMP, DLX1, CLCF1, APBA2, CXCL17, CYP24A1, MEIS1, PALM, MFAP2, LGALS9, COLEC11, CMKLR1, SEMA4D, CDC42EP1, FUT7, PDE4D, CYP1B1, IL2RB, CXCL9, ARHGEF25, PDZRN3, KRT80, FCGR2A, NLRC3, GABRB3, TIFA, MGLL, SNX8, ZNF217, DSCAML1, PLCG2, LENG8, CBX2, VARS2, SSPN, MT2A, SEMA5A, LRTM1, FAM171A2, IGFBP4, SNAI3, WNK2, HOXA13, DAB2IP, PSG5, IGF2BP1, COL1A2, ALDH1A1, SLC33A2, CD8A, P2RY8, NID2, PPP1CB, PDE4DIP, PSMB8, PLEKHG7, ST8SIA3, GPR3, SULF2, EZR, FAM169A, BSPRY, SCG2, GPR39, PAX7, KRT34, GMPR, NR5A2, ADAMTS5, CCDC88C, SAPCD2, GPRIN3, NALCN, VSTM4, RNF125, AFAP1L1, SPRR3, TNNI1, PPP1R13B, PDE10A, EXOC3, SUSD3, EML1, CDHR5, LILRA5, UTF1, EPHB3, TSHZ3, CD247, SYN3, SIPA1L1, CEACAM21, IL17RA, EHF, IDUA, PRCD, CDH6, RPL26L1, LY9, FAT3, FOXD1, SERPINB3, OVCA2, PKMYT1, PSORS1C1, THEM6, SVEP1, IQSEC1, LCE1E, NFE2, BTN3A3, GAL3ST3, CIITA, GIMAP5, GIPC1, DDC, LARP6, TMEM63C, OGFOD2, TRIO, ANO4, LRRC49, TBX4, PCDH18, PCDHGB2, FRMD1, DUSP6, CD44, PRKCA, KCNB1, RNF43, SLC7A14, FAM120A, APCDD1, FZD5, POU3F3, F2RL2, DDX59, PCDH1, NRCAM, PLEKHM2, HAND2, HS3ST3A1, C8orf74, LGALSL, FGF19, MAMLD1, PLIN1, HVCN1, GRB10, SYTL3, KIF5B, CDC42BPA, ADAM12, LAT2, CCR5, SH2D3C, FAR2, CCBE1, MEIS2, ELAVL2, ZFAND5, LBH, EGFR, PPP1R9A, FGFR3, ACSS1, C10orf105, ATP6V0C, MYO1F, BAG3, PRDM16, PAG1, B4GALNT2, SLC8A2, PRDM14, SERPINB5, FMNL1, SLC41A2, PIK3CG, SLC9A2, CPEB4, IRAK2, MAP1B, ITGB4, DOCK5, FLT1, PKDCC, ZP4, FILIP1, HECW2, KYNU, ERRFI1, NPTN, RIN1, PIK3AP1, RASGRP3, SELPLG, ZIC2, SYTL1, GPR78, GIMAP7, CTSZ, KCNS2, KCNK5, CD226, NFIX, MGAT5B, SCD, PTPRC, PTHLH, COL1A1, LONRF1, TM4SF19, LAT, TBX5, COL15A1, HOXC13, TIMP3, C8orf48, RFFL, AMOTL2, KCNQ1, SPMIP4, COL3A1, LCP2, JPH2, CCDC12, FLNA, MPDZ, DKK1, GPRC5C, VIM, GPNMB, MEX3D, GPR68, SSC5D, FOSL1, BNC2, ZIC4, MYO5B, SGCD, RND3, CD19, ACTL6B, IRF4, CHRM4, ABCA6, ARL4C, SLC75A1, BCL11A, ITGA3, NADK, CRTAM, RBM47, EHD2, MUC12, ARHGAP29, ZNF7, GREM2, PODN, SACK1H, RUNX2, PALLD, GREM1, SFRP1, LRRN4CL, SCRG1, PDGFB, BAZ1A, FLOT1, DAGLA, TBX3, ITIH5, CIRBP, IL27, SORD, UGT2B7, SP8, BACH2, RHBDD1, ENTPD8, CACNG7, GARIN1B, TUBB6, GPR141, ZNF704, SYT1, PXDN, LCE3E, SH3BP4, SOX3, CPT1A, GCNT3, PRDM12, BLK, SERPINE1, PRKG1, R3HDM4, ADAMTS15, NRP1, MEOX1, SIGIRR, ZNF358, LGALS4, GTPBP6, TRIM14, LAMP1, TRIM40, EPB41L3, WNT5A, PTPRS, CD84, C6orf62, SUN1, TES, TBX18, SLC37A2, STK17A, WLS, TNC, ADARB2, SNCA, KRT19, FBP1, LY6K, MMP17, ARHGDIA, DENND3, MPP4, NFATC1, MAFF, IL31RA, SHISA9, FAM193A, UPP1, PRDM13, SPINK2, MUC20, ASB16, SOWAHB, EMP1, ZMYND19, ABCA12, CEBPB, NEXN, MUC17, LTBP2, GJD3, FHOD3, MTMR11, FGFR1, SLCO4C1, TMEM100, FAM124A, THBS2, MYOCD, URM1, ARHGEF16, EGLN3, DSG2, LAIR1, ZNF85, DIRAS3, PDZD9, TSGA10IP, MICAL2, ADAM19, PLEKHA7, BMPER, IRS1, IL2RA, CALY, LGALS9B, LCE1B, NR1D1, PTPN22, ZNF486, CHRM2, CXCR4, LRRFIP1, FOXL1, UGT2A3, KCNN4, PRKCZ, SPSB4, IL21R, CPSF4L, P2RX4, SLC29A2, FKBP5, FUT9, KRT14, VNN2, SLC6A15, ALDH1L1, RPL8, NRBP2, SIRPA, KRT16, MALSU1, ST3GAL1, KPNA7, VEGFC, CTIF, TMPRSS6, GABRG3, TMEM184A, PMAIP1, BMAL2, LFNG, VAPA, CLEC14A, ASMTL, ANKRD44, SCRT1, SLFN12, BASP1, SPTBN1, IL7R, BTG2, CXCL12, MAP1LC3A, KCNA3, HOXB9, VASN, SBSN, CACNB2, MEFV, PRKACA, PHLDA3, FAT4, ZNF521, SOX13, PPP1R3D, ARRB1, CORO6, SPP1, CDH11, KIF3C, SIM2, CDK5R2, APOE, PKP3, FGFBP1, NFIC, ESRRG, ENG, MPRIP, MCF2L, MYO1G, NSMCE1, WDR72, CHRNA9, HSPB2, CYRIA, UBE2J2, TGFB2, DSC2, SYNGR3, MFSD12, DNAJC4, KRT7, FAM78A, INPP5D, SPI1, PLEC, PLCD4, EBF3, TGFBR2, NKD2, CLXN, FRMD6, SEMA3A, SLC6A4, F2RL1, PRKCB, MEF2D, SHB, COL6A1, ESRP2, NGF, SLAMF1, NHSL3, MRPL23, PRICKLE2, KRT6A, YTHDF1, ADAMTS10, EVI2A, ZFPM2, ZSCAN10, IKZF1, SPEG, MKLN1, SLAMF6, DUSP5, NR2F1, CAV2, CXCL1, MKKS, ABCC12, HDGF, ALDH1L2, CALD1, AK2, SERPINB2, FPR1, SOX11, CCND1, CAMSAP2, CBFA2T3, ZNF682, TNNI3, IL10RA, ITGBL1, BLVRA, XG, IGFBP1, CHMP7, IRAG1, ABCA2, SFN, MET, NUP210, EDN1, TMC6, NPAS2, ATP13A3, TMSB4X, LAMA2, NES, RNF44, ZNF410, CACNA1G, PTN, ZNF343, GADD45B, MYOG, PLA2G4C, SULT1C2, ANKRD33, EVPL, FOXQ1, TMEM51, NMUR1, ZC3H12D, GCAT, TRA2A, ONECUT2, WIPI1, SIGLEC7, HTR1F, RASGRP4, SH2D3A, PTGES, TNS1, THRA, MMP23B, UMODL1, PBX1, CD276, SNX10, ZSWIM4, FBXO17, EPN3, INMT, LAPTM5, C1orf116, TNRC6A, NDFIP1, LGALS3BP, CYRIB, CDKN2A, ANO1, ZBTB16, CBX7, MYLK, F11R, MEOX2, TMEM52, S100A2, STC2, LNX1, GABRA5, NCALD, TMEM92, VGF, DPEP2, RAB17, SEC14L5, ZNF703, EVC2, PRSS1, CACNA1C, ADAMTS9, IER3, SH3BP2, CARD10, MST1R, LEKR1, GABRE, CNOT12, TCF7L1, JAK3, TFAP2A, CEBPE, DNMT3B, ENTPD2, BSG, MFNG, DHX33, NUPR1, CD34, S1PR1, IL20RA, PVRIG, LHX1, HMGA2, PCOLCE, ABCA8, A2ML1, PPP2R3B, PLEKHG4, CNTNAP3B, FPR3, COL9A3, OR4N4, JAM3, RYR2, FLRT2, NRP2, HTR1D, NEURL1B, CDKN2B, LIMCH1, NEK6, FBXW10B, SPARCL1, DMD, LRRC32, CLMN, TRIML2, TNNI2, LSP1, SCIMP, SLC9A3, ARHGAP25, PTDSS2, MME, LCP1, ZNF135, CLUL1, HPGDS, FOXC2, CHMP3, SPRED3, CLDN3, TRIP6, INPP5K, LCE1C, HERC2, MOGAT2, PFDN1, KANK2, CARD11, PLXDC2, COLEC12, CPZ, RASGRP2, AKR1C2, EXT1, UBASH3B, EIF5, HOXC5, KCNMB1, FANCL, ASXL1, MGAT4A, LUM, CDCP1, FGF4, NEDD9, HEPHL1, RPTOR, DNAH5, MSC, TARDBP, GJC1, TRIM55, CRIM1, SPRR1A, STON2, FCRLA, ZNF267, H2BC18, GRIN2B, RAC2, RSPH6A, PLD1, MAP2K3, PICALM, MSRB3, HPCAL1, MLST8, ADCY5, TMC8, LRRC4B, CTC1, FZD2, HIF3A, HLX, NME3, LRRC3C, ZNF732, MYO10, SYK, SMAGP, RCSD1, GTSF1L, DEF6, BRSK1, ST6GALNAC6, TSPAN5, ZNF737, ZNF423, CCDC60, H3C13, PDGFRA, KRT23, CDH1, HNF4A, LY6H, BEND4, RHOBTB2, BIRC7, CRABP2, CPLX1, CDC42EP2, HOXA7, ZNF253, NAV3, NSUN7, DNAAF3, CANT1, RXRG, LCE6A, PSG6, HOXA1, CACNG8, HOXA4, CFI, NAT16, CSNK1E, EPG5, ADAMTS2, MAL2, EPCAM, HGF, APOA5, CDH19, PCDH9, PAX5, GADD45G, IER5L, LGALS1, ADAMTS12, MYPN, MEST, PDE3A, AQP5, SH3TC2, FBXL7, ICAM3, FUCA1, BMF, TNFRSF1B, PTK7, IGF2BP3, DDR2, PLCB3, CRHR1, ZNF626, SIX2, CNTN1, LURAP1L, CD79A, AP1S3, TNS3, SH3RF3, PCDHGC5, FRMD8, IGFL2, ZNF736, COL5A2, HEG1, SERPINB9, PIP5K1B, HLF, VRTN, HRH2, NRARP, SPON2, RNF208, SHC4, RAB26, ITGB1, LCN10, SLC11A1, GGT5, EDN3, TNFSF18, CLDN4, LIFR, SDC4, NAPA, NUAK1, RFX4, DHDH, NXPH3, GRAP2, RAET1E, SERPINB13, GJA1, DDX60L, IL13RA1, LARP1, KCNH2, KCNJ6, CD1A, LY86, UXT, ZNF727, ZFP42, TWIST2, PTPRO, MUC21, GPRC5A, CHST3, SNAI2, PSG1, DCBLD2, FBXW8, TOX2, PHF2, CSRP1, FBN1, ELN, LDB3, BARX2, AGR3, ABCA9, CTTNBP2, PARD6B, SLC35F3, CPXM1, TTLL10, TAGAP, IL1A, ZFR2, PCDH15, MYL12A, FJX1, LZTS2, HNF1A, CCDC63, PCDHGB7, PAMR1, TERT, PATL2, RUNX1T1, KRT17, IL1R1, NPDC1, GOLT1A, ARHGEF12, CCDC80, FBLN1, SACK1F, C6orf118, SPINT1, EPPK1, RGPD2, ST8SIA4, DES, CCR2, RGS4, LCE1F, ZNF154, TGFBI, CDH2, KLHL9, ARHGEF4, PTPRH, TM4SF1, CD82, VIT, CLEC7A, ABI3BP, PSG2, GATA2, LCE3D, OLFML2B, CAV1, PRKAG2, ADAMTS16, COL20A1, KLHDC7A, SLCO3A1, CEBPD, TFAP2C, CD6, TCF21, PFAS, ATP11A, NR4A1, TACC1, PRRX1, PDLIM4, WDR86, TPPP, ITGB2, WNT3, MLPH, LAMA4, EPAS1, KCNA2, MAP1LC3C, ETS2, GLIS1, SYNGR2, SLC67A1, CYTH3, IL18R1, STOX2, ENPP7, LOXHD1, ELMO1, FOXA2, FEZF2, FBXL2, TRIM45, AOAH, ZNF341, FGF18, ZNF658, PDE7B, GATA4, DAAM2, NHLRC4, PCDHGC3, G6PC3, ANXA1, SPRR2D, TNS4, DDAH1, GATA6, PLAT, VAC14, COL8A1, SLC24A3, PARVA, PSG4, STING1, GPRIN2, KLF5, PEAR1, FAM170A, ALPK1, COL22A1, GAS6, CD93, ITGA11, AGPAT4, CDK14, CHRNB2, COL6A2, GRIP2, STXBP6, CADM2, RNF141, SASH1, ERCC1, CDK18, PRKCG, SBK1, SALL1, ASAP1, SLC16A3, SEC16B, DCDC2, TPM1, APOH, EYA4, TMPRSS2, FCGR2B, CXXC5, GAB3, ZMAT4, SPTB, COL12A1, COL5A1, GIMAP6, CRB3, TINAGL1, H4C9, PRIM2, LILRA2, SH3BP1, CSPG4, VGLL3, SOX2, CHRNA1, ARHGAP28, STAT5A, RASGEF1B, PDLIM3, GPR132, CLEC4E, ACY3, PRDM11, DENND2A, HS3ST2, DCN, GCNT2, HOXA9, SNRPN, NR2F2, ITPRIPL1, CCR1, C1orf210, GYPC, SORBS3, NACA2, MTUS1, BICC1, IL4, ZC3HAV1L, GLYATL1, FAM53A, GRPR, A4GALT, SMC3, ABHD16B, CLDN16, TNFRSF18, HOXA2, TBC1D10C, CRLF2, TRIM38, JUP, LCN2, DPPA4, HTRA3, VEZF1, FST, ATP10A, SLC61A1, TFPI2, GPC6, ASPNAT, PAK6, BCL7B, TNFSF10, ZSCAN1, PKNOX2, FZD9, AGPAT2, HOXB7, PAPPA, C3AR1, PTX3, TOR4A, SLC34A3, TM4SF20, BRDT, GNA13, USH1C, DAB2, HCK, PKP2, ADORA1, LAMB1, GNG2, KPLCE, LIPH, ARHGAP30, CYFIP1, CPA4, ZEB2, HPGD, CLDN11, GRHL2, RGMB, ECEL1, CCL28, SLC6A3, VEGFB, IGFBP7, ITGAE, PSD4, TNFSF8, PODXL, AK5, EIF2AK4, HOXB5, RBM20, ASB5, PICK1, NCOR2, LIN28B, CHST4, ABCA4, REST, FSTL1, IGFBP3, NT5E, APOBR, SIX1, BCOR, IL18RAP, CORO2B, MKI67, DHX58, PSG7, MMP7, TRIM7, ESRRA, RPS21, SEMA4B, THBS1, SPARC, NAV1, PELI3, RHOU, RAB3C, C7, PRR16, PER1, HOXA5, CRX, KERA, GIMAP4, CAMK2N1, TNFRSF12A, HOXB2, VAV3, TNFRSF10A, GNG12, EDNRA
Column: can-23-1129_supplementary_table_s3_suppst3.xlsx-Differential_Expression-Supplementary_table_S3
Caption: Number of enhancers associated with genes and the number of mutations in the lower right quadrant of figure 4c Overlap with Msigdb C2 dataset  Click here for additional data file

Paper: PMC10758689
